Paper: PMC10553079
Gene lists read by software from the paper's tables and supplementary files (Rummagene). Names were converted to human gene symbols, whatever the organism studied; row order is not kept.

Column: ms9-85-4674.nxml--Symbol
Caption: Net feature selection approach to the 8516 expression results yielded 44 expression results. Table **2**  Descriptive statistics for the input variables with respect to the study groupsGene nameTHBDIGFBP3EPHX1ANGPTL3ALDOCSFNAFMHNRNPFPCK1UGT2B7TCIRG1GPC3TIMP3VIPR1GOLGA5RPL8HFE2Homo sapiens mitochondrion complete genomeACTA2NT5EFDPSVWFPME-1PORASSKRTCAP2GLYATDNCL2AC8AYWHAEHAO2GTF2A1ARID5BCOL15A1HIRIP3S100A10SPINK1TOMM20BHMTSIAHBP1TANKCOL4A2PLGPSMB4
Genes (15): ASS1 CLEC1B CYP2C8 ECHS1 FBP1 GLYAT GPC3 HAO2 HIRIP3 IGFBP3 SLC22A1 SPINK1 THBD TOMM20 VIPR1

Column: ms9-85-4674.nxml--Unnamed_0
Genes (43): ACTA2 AFM ALDOC ANGPTL3 ARID5B ASS1 BHMT C8A COL15A1 COL4A2 DYNLRB1 EPHX1 FDPS GLYAT GOLGA5 GPC3 GTF2A1 HAO2 HIRIP3 HJV HNRNPF IGFBP3 KRTCAP2 NT5E PCK1 PLG POR PPME1 PSMB4 PUF60 RPL8 S100A10 SFN SPINK1 TANK TCIRG1 THBD TIMP3 TOMM20 UGT2B7 VIPR1 VWF YWHAE
